Paper: PMC5372609
Gene lists read by software from the paper's tables and supplementary files (Rummagene). Names were converted to human gene symbols, whatever the organism studied; row order is not kept.

Column: ijms-18-00593.nxml--Upstream_Regulator
Caption: (RXR) α (RXRA) in the livers of mice with diet-induced NASH (Table 2 and **Table 3**)  Upstream regulators predicted to be altered by vitamin E in nonalcoholic steatohepatitis mice 1RICTORIL6LEPARNTNFE2L2MYC
Genes (6): MYC, NFE2L2, IL6, RICTOR, LEP, ARNT
